Paper: PMC8563941
Source: Rummagene, which extracts columns of genes from supplementary tables. Genes are given as human symbols even where the study used another organism, and not in the table's order.

Column: 41467_2021_26603_MOESM6_ESM.xlsx-Supplementary_data_3_Genes_diff-Supplementary_data_3
Caption: this question, cell type deconvolution analysis was performed on the bulk RNA-seq data. First, SingleR**3**  Supplementary data 3
Genes (118): CEACAM6, AGER, AGR3, GJA1, S100A14, C19orf33, SPTSSA, CADM1, SCGB3A2, SCD, WFDC2, MGST1, ATP1A1, ABCA3, F3, LAMP3, SUSD2, DLC1, CAV2, FXYD3, ALPL, CLDN18, DHCR24, SCGB3A1, CTSH, MUC1, DSTN, MAL2, KRT7, PIGR, EZR, SOD3, RNASE1, MT1E, ITGB6, BEX3, GPRC5A, EPCAM, MALL, TMEM125, SMIM22, CKB, WIF1, SFTPC, TM4SF1, PEG10, LMO7, LDLR, SFTA2, ANXA3, C16orf89, KRT19, FASN, FAM177A1, LIMCH1, SPINT2, SPTBN1, AQP4, SLPI, TNNC1, KRT18, EMP2, PRDX5, MYL9, SFTPA2, SLC39A8, FOLR1, BEX2, CYP4B1, SDC4, DUOX1, MFSD2A, AK1, FGGY, C4BPA, TSTD1, SFTPD, SFTPB, SFN, ADGRF5, MSMO1, SFTPA1, RHOBTB2, MACROD2, NAPSA, CYB5A, TCEAL9, ADIRF, SCEL, CAV1, SDR16C5, LPCAT1, SELENBP1, KRT8, CXCL17, ICAM1, LRRK2, PRSS8, CDH1, SLC34A2, TACSTD2, RNF145, HOPX, LMO3, SCNN1A, TNFRSF12A, NEDD4L, NKX2-1, IRX2, TACC2, SDC1, PGC, CLDN4, AQP1, TSPAN13, CD55, PEBP4, SELENOP

Column: 41467_2021_26603_MOESM4_ESM.xlsx-IPA_Results-Unnamed_6
Caption: were interrogated for evidence of cell senescence markers and pathways. The canonical senescence marker p**1**  Supplementary data 1
Genes (968): SLC51A, GMEB1, CC2D2B, DCBLD1, KANK1, DNAJC12, GGT5, GARS1, KLB, CPE, AQP1, SSPN, PRMT3, KCTD16, CYTH1, MID2, POMC, ATP23, HELT, TRIM24, NEK8, CALHM5, IGFBP7, GRM2, POF1B, RAB11FIP2, XKRX, MTO1, RERGL, CDC45, QRSL1, CRIP1, LHX9, CLGN, SCN4B, TTLL4, ZNF654, TRIM31, TTN, SLC7A2, KIF5C, NFYB, VMA21, CLIP2, FILIP1L, LRRN4CL, SPATA45, SPMIP2, METTL6, SERPINF1, TMEM233, SLC12A5, ECPAS, CD8B2, ING5, B2M, ARFGEF3, SESN1, ADM2, DNAJB9, NAP1L3, PBRM1, ANKRD1, CYP1A1, ARNT2, NEBL, ZNF623, TNNI2, PGAP4, MPHOSPH9, SLC35D3, SUZ12, TCOF1, EXT1, MDM4, PATL1, FANCE, PSME4, EIF4B, PRDM10, TWNK, CNTN1, AHRR, ALKAL2, ACAP2, POLE, ITSN2, GCNT7, ITGB1BP2, ABCC4, MAGEL2, SLC6A12, FMN1, MGARP, SLC5A7, GJB1, SPIRE1, CITED2, ZNF605, DNMT1, RBBP8, EGFLAM, MATN1, INTS7, SRFBP1, PHIP, TRIM2, DPEP1, PLA2G2C, ELOVL4, NAALAD2, PELI3, EID1, SLC35F3, LRP4, SAMHD1, SLC22A3, MSL2, R3HDML, LONRF3, CSNK2A2, TBC1D30, HMGXB4, NNAT, YWHAH, MAFG, CFI, SMCO3, PCDHAC2, TMPRSS6, GDF15, GSDME, TKT, GALNT7, SLC25A35, CPD, EFEMP1, MEIOB, HERC1, AP4E1, SRPX, NELL1, GALNT16, ERCC4, ATP5MG, ATP6AP2, OLFML1, ABCA1, EXOC6, TGM5, SYNPO2L, SMOC2, PROSER1, CEP170, IGFBP5, KRT5, MTPAP, SERTAD2, CCDC93, NAA25, YY1, TRPM7, PARP3, ICAM2, GPER1, SMC1A, AASDH, GPATCH2L, PRLH, TXNDC11, KNG1, PLEKHG3, AAK1, NUDT15, EIF2S3, ANXA1, H2AC21, AARS1, RMDN3, JPH4, TOM1L2, TCEA1, TCEAL1, CERS6, PPARA, ATP13A3, FSTL1, PRKRA, CDHR2, TLR2, TMEM130, FER1L5, HNRNPD, AHCYL1, ZC3H8, ACSL5, XPO5, DERL3, FGL1, PCDHGA10, HNRNPA1L2, TRDMT1, PCSK2, GPT2, IGFBP6, PGRMC2, PITPNM3, BBS12, ABLIM1, ZNF681, RPAP1, LBX1, SELENOS, FRZB, GLT8D1, CUL5, SPESP1, FSD1L, DNAJB4, GSTA5, GUCY2F, SH2D5, CDAN1, PPP2R5E, FANCC, SYT4, MOXD1, ABL2, NOL4L, ZBTB39, GK, UPK3A, NHLRC2, SLC5A3, FOXK2, TMCO2, FBLN1, EXO1, NCOR1, NUP43, HLA-DRB1, CDCA7L, TAF1D, ADAM20, LBH, AVPI1, POLR2K, ATAD2B, ZIC1, FAT1, PEG10, H2BC10, PRELID3A, ZNF280C, ZSCAN29, IDI1, NFATC2IP, FGF9, CTCF, HSPD1, PTX3, PARPBP, PWWP3B, NDUFA5, SLC6A9, TMEM138, PITX3, MED13, MZB1, HS6ST1, ZBED2, TAF6, SLC66A3, TIMP2, CHRDL1, COL21A1, MT-CYB, CCN4, NFASC, C4BPB, SLC60A2, UHRF1, TMEM68, TTLL12, CARS1, SBDS, OCA2, ALDH1A1, SMG7, BRAF, TPGS2, MMD, PTCHD4, CCDC62, CDKN1A, EAPP, GTPBP10, MPPED1, ASAH2B, ELOA, FHDC1, TMEM9B, CIZ1, B3GAT2, CCNI, FYRD1, ANGPTL5, ZP3, ITPR2, TLCD3A, PAXBP1, NUTM2D, ZFYVE16, CAMK1G, CDKAL1, SCUBE1, OSGEP, KCTD13, GSN, CBLL1, TIMELESS, RBM3, SEH1L, ATAD2, AFG2B, TMEM131, MUCL3, H3C4, GLB1L, APLP1, SGTB, SLC38A1, DPP6, UTP14A, BHLHE22, SOCS6, PAG1, DNMBP, CDH15, AMPD1, HK2, SUOX, ATAD5, SYT8, FLRT1, MUC21, GABARAPL1, MMP23B, TRAF3IP2, PCM1, ST6GALNAC5, PKNOX1, PWWP2A, ITPR3, BMP3, MYLIP, SRSF4, PDE6A, EPHA5, OSMR, CD24, POLR3E, ZNF697, ROS1, SCYL2, PTBP3, UBE2O, LIMS1, TMED8, KPNA4, PODN, RORB, PABPC1L, CD1C, MANSC4, PRRC2C, CPB1, PSAT1, BLTP3A, CARNMT1, MGLL, DRGX, FAM180B, SMARCA4, POLE2, ZNF226, TMEM65, SREK1, PGRMC1, THNSL1, NUP188, PNCK, TNC, ZNF432, ACOXL, EIF2D, SNX30, FANCA, DLK1, OLFM4, FAM120AOS, ZZZ3, CRYBB1, FBXO45, NHLH2, KNSTRN, GCNT3, E2F8, HLA-DQB2, SMAD9, CYB561D1, NCOA6, RCC1, PTPN5, IL17B, MFSD8, CCN3, SPTB, RBM15, TM6SF2, EYA2, EXOC3L2, SOD2, RAI14, ITPRID1, TREM1, GPRC5B, EIF5B, CCDC14, TDRD6, MGA, FGF14, NEDD4, FREM2, PCED1B, CDCA4, NFAT5, IRX1, MAPK4, KRT6B, ADAM12, GANC, PHEX, HYAL1, IGFBP1, OSBPL8, ZNRF3, CDKN2A, MRPS30, BOC, IL20RB, OLFM2, KPNB1, A2ML1, ALAD, MTSS1, MOAP1, RABGGTB, SLC1A7, NOP14, NOB1, SUSD5, COLEC11, NBAS, FGD6, SECISBP2, AUNIP, WDPCP, PPP1R36, CREM, MAMDC2, CNKSR3, AEBP1, TCTA, TUBA3E, DRICH1, CYP26B1, DMXL2, PGF, TMEM183A, ITLN1, DCC, XRCC2, B3GALT2, TBL1X, SLC22A15, TSPAN13, MT-ND3, COPS2, NAP1L2, ASNS, CASC3, IFT57, NPY1R, HIF1A, MYO1A, MLNR, CECR2, CD79A, CCDC141, HLCS, FNDC3B, CAMK2N2, SUDS3, MPZ, NAA15, USP28, FNBP4, USP11, POU2F1, ALDH3B2, SLC22A5, TNFAIP1, AQP5, NXPE3, SERPINA9, H2BC12, SGCD, SLCO4C1, TMEM229A, HLA-DRA, MED1, ZNF114, NALCN, EPHX3, NIN, SESN2, SLC7A11, COLGALT2, CLSPN, DNASE1L3, USP6, DKK3, CSE1L, TNPO1, NAA35, SLC22A7, CEP135, TMEM128, METAP1, TNIK, NOX4, GTF3C3, CA8, GGTA1, ZDHHC19, CPNE9, DBF4, PRG4, PELI2, IDO1, SCYL3, MED28, ZNF765, ZNF318, PLCH1, SET, IGFBP3, SLC6A14, TMEM119, ZBTB20, POC1B, AKR1B15, ITGBL1, CHGB, WDR76, KLHL8, SLC2A13, GALNT13, FGF20, ANKRD12, MGP, STRBP, MYH13, RTL10, TET3, C1R, ART4, CCL3L3, CCT4, SYVN1, CD99L2, SKIL, MET, RAPH1, ITGB5, CD4, TAFA4, RTL9, MFHAS1, SMIM19, ARL17A, ECT2, MNX1, INVS, SYTL5, CDYL2, RPH3A, MAP3K2, HERPUD1, CTH, EPHA10, SLC36A1, CHST14, PLIN4, NPY5R, KIRREL3, C3orf80, ZNF773, CD5, CELF5, B3GAT1, ZFX, DSG3, NSD2, MRPL42, MCTP1, COBLL1, CCSER2, GARIN2, LINGO4, DCAF6, XAGE3, KCNB1, SIAE, SRSF12, ANKRD61, SLC28A1, CYP4Z1, DAPK2, USP32, IQSEC3, DAB2IP, SHISA3, NRCAM, TMEM196, DIS3L, USH2A, CRYM, LARS1, ACVR1B, SCAMP5, MSH6, STAB2, PDGFD, GALR2, FRK, PCDHB16, TAS2R3, TXNRD1, LRPPRC, ZNF726, ENC1, DNAH14, ANGPTL1, FOXD2, PABPC1, ZNF81, USP8, SRPK1, ANO3, TTC17, DIRAS3, LDLRAD3, ADCYAP1, CPNE5, SLC26A9, TRIB3, KCNIP1, CEP78, CLDN34, CD177, ZNF572, SECTM1, C1S, ARG2, IPO7, BEGAIN, ZNF594, ADCY1, TCEAL4, KIF1A, EPGN, TANGO2, SON, SMIM18, OBP2B, KRTAP5-8, EHF, TAPBPL, DIP2A, DAO, HPSE, PHYKPL, MACIR, CDH13, THPO, ZNF532, TIMM44, TSC1, TRIM13, CCDC169, SLC7A1, GLRX2, SHMT2, ZNF367, POU2AF2, GMCL1, TP53INP2, PRTG, CSRNP2, BCL6B, RUNX2, ITGB4, TRIM33, MINDY4, PTAR1, PDE1A, JCHAIN, E2F1, SYNGR3, NLN, ATXN2L, ADAMDEC1, GFPT1, SLC6A13, TMED6, NELFCD, HLA-DPA1, KCNQ3, SLC14A1, RERG, ALPP, VWA2, TANC2, PDXP, EPHA6, SPON1, MTSS2, DENR, S100G, WDR72, NPC1, HMGCLL1, APOL4, ACSM1, REL, KCNJ2, CLEC4M, C5, ELN, TMEM38B, DOC2B, RALA, DNAJA3, SLC38A3, IL11, B4GALT4, IARS1, NIPBL, TARS1, LCORL, ANKRD34B, TMEM266, ZNF761, PLAAT4, SELENOK, NPY, CD9, C11orf71, SMIM10L2A, NECAB1, KIF3C, CLCN5, H3C6, MAP4K4, ZNF418, CLTRN, SMTNL1, SMOC1, C13orf46, ABRAXAS1, PLB1, FNIP2, BRPF3, DPT, PCDHGA5, AZU1, CCN2, KCNE1, SRRM2, THOC2, ACP3, UHRF2, GPR39, RPE, SSX2IP, FXYD6, AP3B2, PDGFB, OLFML3, ANKRD37, DENND4A, GJD4, FOXM1, GCKR, SSRP1, SCUBE2, XPOT, PNOC, ETV4, SRI, H2BC8, TMEM98, SCNN1B, PTGR2, COL2A1, HAAO, MTHFD2, AVL9, MTRR, CLEC18B, GPR157, CDO1, COA7, SFXN3, EYS, CD74, PTGIS, TAS2R5, KIF27, ZNF398, CASP2, FOXP2, LRRC3B, OXNAD1, PCDHB2, ERVFRD-1, TEX10, LRRC7, SLC12A3, PCBD2, ESCO2, MCM10, GEMIN4, PAPOLA, C5orf34, RPE65, A2M, MTARC1, CEBPG, FAM180A, TXNDC15, SMPDL3B, TTBK2, RSPO4, TMEM268, TXNDC12, XPNPEP3, H2AC14, TEN1, USP10, ABCC2, DNAJB5, SNX22, CNOT10, NPM1, CENPK, PTGR1, PCGF6, DCAF10, ANKRD50, RANBP3L, FAM171A2, LHCGR, PLAGL2, UPK1B, CNTFR, ALKBH8, ARHGEF28, NECAB2, RGMA, ZBTB43, NPAS2, TMEM267, AKAP8, CRYZ, LAYN, ZDHHC15, AHNAK2, OTULINL, KCNG1, PPM1L, REPS1, ZNF676, LIF, MYBPH, FBLN5, PCDHB3, PDPN, TMEM14A, TTC7A, SLIT2, MYCBP, STRIP2, LPAR6, ATRX, TMPO, SLC30A2, SETD2, BRCA1, NCR3LG1, GAS1, CCL3, MEI1, ANKRD2, GEN1, FEM1C, AP1AR, CYB5R3, TNNT2, HUS1, DPY19L3, ZNF518B, WNT5B, DCN, ZDHHC2, KLHL11, P2RX7, JSRP1, RNF24, SNORC, HLA-DPB1, EAF1, SPOCK3, PTGER1, CACNA1B, ASTN1, GPR135, PARP6, FILIP1, SCNN1G, SLC7A5, TSPYL2, OTULIN, VMA22, OXTR, PPP1R16B, ELF5, MFSD11, ANAPC1, BMP2K, SMPX, INSYN2B, GPC3, GDF10, DNAJC21, CD86, ADGRE3, ECEL1, HMGA1, CAB39L, MFAP4, FIGN, RBM26, DYM, SPIN4, CES2

Column: 41467_2021_26603_MOESM10_ESM.xlsx-Fig_1d-Figure_1d; 41467_2021_26603_MOESM10_ESM.xlsx-Fig_S1a-Supplementary_Figure_1a
Genes (18): COLGALT2, NAP1L2, CDKN2A, TRIB3, SMOC2, TMEM130, ZNF518B, SMCO3, PDE1A, ANO3, TTLL12, FRZB, ITGBL1, C5, RSPO4, CYB5R3, SLC7A11, GDF10

Column: 41467_2021_26603_MOESM7_ESM.xlsx-Supplementary_data_4_Genes_diff-Supplementary_data_4
Caption: analysis confirmed characteristic markers for lung epithelial cells and fibroblasts (Supplementary Data 3 and **4**)  Supplementary data 4
Genes (170): CA3, MXRA8, LTBP2, FGF7, EFEMP1, CCL2, TMT1A, PDGFRA, CCN5, IL1R1, IFITM3, CCN2, PAPSS2, ADIRF, SELENOP, MFAP4, SOD3, GNG12, FGFR4, BTG2, NUAK1, CFH, C7, FBLN1, KITLG, PLEKHH2, MYLK, CRYAB, SERPINE1, LAMC1, AEBP1, COL6A1, DKK3, NNMT, DPYSL3, COL6A3, PDE4D, MYL9, QSOX1, CLU, SLC44A1, FXYD1, SPARC, COL5A2, OLFML3, COL3A1, GPM6B, TGM2, DLC1, TGFBR3, PDLIM3, PMP22, PPP1R14A, LBH, SVEP1, TIMP3, LAMB1, CAVIN3, ELN, MMP2, COL1A1, SPARCL1, PDGFRB, SERPINH1, KANK2, IGSF10, CRISPLD2, C11orf96, MT1E, BGN, CSRP1, ANGPT1, CALD1, HSPG2, A2M, MAMDC2, ITGA8, MRC2, SLIT2, SLC38A2, NID1, IL6ST, VEGFD, LUM, NR2F1, CCBE1, SPON1, LTBP1, ADH1B, LAMA2, LMCD1, IGFBP6, PLAC9, TCF4, CEBPD, TFPI, SPON2, CNN3, JUNB, CAMK2N1, C1S, IGFBP5, LIMA1, DCN, AOC3, SH3D19, CCN1, MACF1, CYBRD1, GPX3, SPTBN1, ADAMTS8, TMEM47, PTPRS, GPC3, ZFP36L1, ITGA2, IFITM2, LIMCH1, ITGB1, SCN7A, ACTA2, SLC40A1, MYH10, LTBP4, C1R, COL1A2, MGP, TSC22D1, TPM1, FGFR1, CAVIN1, MT2A, PALLD, USP53, COL6A2, VGLL3, AKAP12, PRELP, EMILIN1, INMT, RARRES2, COL5A1, ADAMTS1, EGR1, NPNT, TPM2, NBL1, TNXB, COX7A1, CHRDL1, MARCKS, CRIM1, FBN1, TCEAL4, TCF21, TMEM119, FBLN5, MMP14, FSTL1, CTTN, PTGDS, LHFPL6, SELENOM, ABI3BP, IGFBP7, CDH11, ANGPTL1, TACC1, EDNRA
